Paper: PMC11564652
Source: Rummagene, which extracts columns of genes from supplementary tables. Genes are given as human symbols even where the study used another organism, and not in the table's order.

Column: 41598_2024_78955_MOESM2_ESM.docx-0-Gene_name
Genes (5): SERPINF2, AFM, APOA1, SERPINC1, TTR
